Paper: PMC12116329
Source: Rummagene, which extracts columns of genes from supplementary tables. Genes are given as human symbols even where the study used another organism, and not in the table's order.

Column: CTM2-15-e70302-s002.xlsx-Suppl_Table_1-Supplemental_Table_1_Top_upregulated_and_downregulated_genes_following_MSC_cytotherapy
Genes (131): ACTG2, AHR, AKAP12, ANGPTL2, ANGPTL4, ARID1B, ARPC4, BMP2, CA12, CBLN2, CCDC85B, CCL13, CCND2, CD163, CD200, CDC25A, CLDN11, CLEC11A, CLEC3B, COL10A1, COL12A1, COL3A1, CTNNBIP1, CYBB, DCLK1, DDX17, EPHX1, EPRS1, EPSTI1, ERC1, ERRFI1, EYA4, FCRL5, FKBP1B, FOXP1, G0S2, GALNT15, GCAT, GFPT2, GPR35, GYG2, H4C4, HAS2, HBE1, HGF, HLA-DOA, HMOX1, HNF1A, HOXB2, HSD11B1L, IER3, IFI44L, IGFBP4, IL11, IL7R, INHBA, INPP5J, ITGA9, ITM2C, ITSN2, KLRK1, KRT1, LARS1, LIF, LY6E, MAP3K4, MDM2, MMP13, MMP19, MMP3, MRAP, MYBPC2, MYO1F, NAPRT, NCKIPSD, NCOA3, NNMT, NRP2, NUDT1, OR13C4, OSBPL1A, OSMR, PBX1, PDE3A, PDE4DIP, PECAM1, PGF, PLAUR, PLXNC1, POLH, PPP1R13L, PTGR1, PTGS2, PTPRC, RAD54L2, RASSF4, RELN, RFX5, RPS2, SCLY, SELL, SERPINE1, SHISAL1, SIGIRR, SLA, SLAMF7, SLC16A3, SLC38A1, SNAPC3, SOCS3, SPON1, SRPX2, STC1, STX1A, SULF1, SULF2, TAC3, TAF1, TFPI2, TGFBI, THBS1, TLCD3A, TNFSF11, TP53BP1, TPM4, USP25, WASL, WNT5A, WWTR1, ZFYVE9, ZNF469
